Paper: PMC5539343
Gene lists read by software from the paper's tables and supplementary files (Rummagene). Names were converted to human gene symbols, whatever the organism studied; row order is not kept.

Column: ctg201735a.nxml--Gene
Caption: risk of CRC. The remaining polymorphisms did not demonstrate a significant association in meta-analysis (**Table 2**)  Polymorphisms included within the meta-analysis and their association with CRC riskAPE1MUTYHOGG1PARP1XRCC1RAD18RAD51XRCC3MLH1MSH2MSH6ERCC1ERCC5TP53XPCXPDMGMT
Genes (17): APEX1, ERCC1, ERCC2, ERCC5, MGMT, MLH1, MSH2, MSH6, MUTYH, OGG1, PARP1, RAD18, RAD51, TP53, XPC, XRCC1, XRCC3
